Paper: PMC9623231
Source: Rummagene, which extracts columns of genes from supplementary tables. Genes are given as human symbols even where the study used another organism, and not in the table's order.

Column: ccr-22-0749_supplementary_table_2_suppts2.xlsx-Sheet1-gene
Caption: Click here for additional data file
Genes (51): ABCC5, ABL2, AP2M1, APOA2, ATP11B, ATP1A2, ATP1A4, B3GNT5, CACNB4, CAMK2D, CASP6, CCNA2, CD244, CD48, CD84, EGF, EIF4G1, EPHB3, F11R, FCER1G, FCGR2A, FCGR3A, FCGR3B, FGF2, GAR1, GNB4, HSPA6, HTR3C, HTR3D, HTR3E, IL2, ITLN1, KCNJ10, KCNJ9, KCNMB2, KCNMB3, MPZ, NCSTN, NECTIN4, NPHS2, PEX19, PIK3CA, PLA2G12A, POLR2H, PRDX6, PSMD2, SLAMF6, SLAMF7, SOAT1, SOX2, TBL1XR1
